Paper: PMC10695927
Source: Rummagene, which extracts columns of genes from supplementary tables. Genes are given as human symbols even where the study used another organism, and not in the table's order.

Column: 41419_2023_6322_MOESM1_ESM.docx-1-Gene_ID
Caption: levels(using GAPDH as the internal reference). The primer sequences were listed in Supplementary Table **1**  SUPPLEMENTARY MATERIALS
Genes (18): AR SLC40A1 NOTCH1 STAT3 SMAD3 IREB2 TFRC STAT1 SRC HECW1 NCOA4 JUN JUND POU2F1 GAPDH ZNF350 TF MYC
